Paper: PMC6033928 (part 4 of 5)
Source: Rummagene, which extracts columns of genes from supplementary tables. Genes are given as human symbols even where the study used another organism, and not in the table's order.

Column: 41598_2018_28528_MOESM5_ESM.xlsx-Anti-correlated_Genes_P_0_05-Unnamed_156
Caption: Supplementary Data Set 4
Genes (1384): A2M ABCA10 ABCA2 ABCA3 ABCC6 ABI3BP ABR ABTB1 ACKR3 ACP5 ACSM3 ACSM5 ACTA2 ACTG2 ACVRL1 ADA2 ADAM19 ADAMTS15 ADCY6 ADCY7 ADD1 ADGRE3 ADGRF5 ADGRL1 ADH6 ADPRH ADRB2 AFF4 AGBL1 AGBL3 AGER AGFG1 AGTPBP1 AHI1 AHSP AJAP1 AKAP13 AKIP1 AKNA AKR1E2 ALAD ALAS2 ALG2 ALKBH2 ALPK2 AMACR AMH AMMECR1 AMMECR1L AMY1A AMY2A AMY2B ANG ANGPT2 ANK1 ANKRD12 ANKRD16 ANKRD17 ANKRD26 ANKRD28 ANKRD33 ANKRD52 ANKS1B ANO4 ANO6 ANXA6 ANXA8 AP1S2 AP3D1 APLN APOBR APOC1 APOL3 APOLD1 APP APTX AQP1 AQP4 ARAP1 ARF3 ARGLU1 ARHGAP12 ARHGAP21 ARHGAP24 ARHGAP25 ARHGAP30 ARHGAP31 ARHGAP44 ARHGEF10 ARHGEF11 ARHGEF3 ARHGEF38 ARHGEF6 ARHGEF9 ARID2 ARID4B ARL6 ARL8A ARMCX1 ARPC5 ARPC5L ARPP19 ARRB2 ARRDC5 ASL ATF6 ATF7 ATG7 ATL1 ATOH8 ATP6V0D1 ATP6V1B2 ATP6V1G3 ATR ATXN3 ATXN7 AVEN AZI2 B2M B9D2 BACE1 BAK1 BAZ2A BAZ2B BBC3 BBS1 BBX BCAP29 BCL2L11 BCL6B BCLAF1 BDP1 BIN1 BIN2 BMAL1 BMP2 BRD3 BTG1 BTK BTN3A3 C11orf21 C11orf42 C11orf96 C18orf63 C19orf44 C1QA C1QTNF3 C2 C2CD2L C4B C4BPA C5 C5AR1 C5AR2 C6orf141 C8orf34 CACNA2D2 CACNA2D4 CACYBP CALCOCO1 CALD1 CALHM6 CALR CAMK1G CAMSAP2 CAMTA2 CAPN3 CAPN7 CAPN9 CARMIL2 CARS2 CASP5 CASP7 CASP8 CASP8AP2 CASS4 CATSPERE CATSPERT CBLL1 CCAR1 CCDC166 CCDC28A CCDC69 CCDC7 CCDC73 CCDC81 CCDC92 CCL23 CCL3L1 CCL4L2 CCN2 CCN6 CCNA1 CCNJL CCNT1 CCSER2 CD101 CD151 CD160 CD163 CD164L2 CD226 CD244 CD247 CD276 CD300E CD300LB CD300LF CD302 CD33 CD36 CD46 CD47 CD48 CD53 CD58 CD59 CD63 CD7 CD74 CD81 CDC42BPA CDC42SE2 CDH5 CDK11B CDK15 CDK20 CDKL3 CDKL4 CDKL5 CDV3 CDYL2 CENPN CEP41 CEP83 CEP97 CERK CERS2 CFAP20DC CFAP410 CFB CFI CFL1 CFTR CGGBP1 CGNL1 CH25H CHFR CHIA CHID1 CHMP1B CHRM2 CHSY3 CLC CLCC1 CLDND1 CLEC14A CLEC19A CLEC4E CLEC4M CLHC1 CLIC5 CLN5 CLTRN CMTR1 CNN1 CNN2 CNOT8 CNTN6 CNTRL COL17A1 COL22A1 COL4A3 COMMD2 COPA COPZ1 COQ4 CORO7 COX14 CPEB2 CPEB4 CPXCR1 CREB3L3 CREM CRLF2 CRTAC1 CRYBB1 CRYM CSF3R CSH2 CSRNP2 CSRP2 CTCFL CTNND1 CTSE CTSL CTSZ CUL3 CUL4B CXCR1 CXCR4 CXCR6 CYBA DAAM2 DAPK3 DAZAP2 DBI DBNL DBR1 DCAF1 DCAF15 DCAF4 DCAF6 DCAF8 DCTN4 DDA1 DDAH1 DDX23 DDX39B DENND1A DENND2A DENND2D DENND5B DENND6A DEPDC7 DFFB DGKG DHPS DHRS7C DIS3L DISP1 DIXDC1 DLC1 DLEU7 DLG2 DLG5 DLL4 DMBT1 DMPK DMWD DNAAF4 DNAJB1 DNAJB12 DNAJC1 DNAJC3 DNAJC9 DNASE1L3 DNASE2 DNM1L DNM2 DNM3 DNPEP DOCK11 DOCK2 DOCK8 DOK3 DOK4 DOT1L DPF1 DPH3 DPY19L3 DPYSL2 DSP DSTN DUSP1 DUSP10 DUSP22 DUSP4 DUSP7 DYNLT1 DYRK3 DYRK4 DYSF ECHDC1 ECHDC2 ECPAS ECT2 ECT2L EEF1AKMT1 EEF2 EGFR EIF4E2 EIF4E3 EIF4G2 ELF4 ELF5 EML1 EMP2 ENOX1 ENOX2 EP400 EPB41L2 EPB41L5 EPC1 EPHX2 EPS15L1 ERICH1 ERICH4 ERMAP ERP44 ESAM ESR1 EVC EVL EXOC6 EXOSC10 F10 F8 FAABTP FABP5 FAM107A FAM120A FAM180A FAM219A FAM76A FBH1 FBLIM1 FBXO25 FCAR FCGR3B FDFT1 FDPS FERRY3 FFAR3 FGF7 FGG FHL5 FICD FIG4 FILIP1 FILIP1L FKBP11 FKBP15 FKBP2 FKTN FLNA FLRT3 FLT1 FLT4 FMNL3 FMR1 FN1 FNBP1 FOLR1 FOLR2 FOSB FOXJ3 FPGS FPR1 FPR2 FRAS1 FRMD4A FRYL FSD1 FSD1L FYB1 G6PC2 GABPB1 GABPB2 GADD45B GANC GAPVD1 GASK1B GATD1 GCKR GCNT1 GCSAML GET3 GH1 GKN2 GNA11 GNA15 GNAI1 GNAQ GNG2 GOLGB1 GOLM2 GPATCH2 GPBAR1 GPR107 GPR157 GPR17 GPR183 GPR65 GPRIN2 GRAP2 GRIP1 GRIP2 GRIPAP1 GRK6 GSK3B GSN GUCY1A2 GYPC GYPE GZMA H1-7 H2AB3 HACD4 HACE1 HAMP HAO2 HAS3 HDAC1 HDAC4 HDAC6 HDAC9 HDC HDGF HDGFL2 HEATR5A HEBP2 HECA HERC1 HHAT HHIP HIGD1A HINT1 HIPK3 HLA-DMA HLA-DMB HLA-DOA HLA-DPA1 HLA-DPB1 HLA-DQB1 HLA-DQB2 HLA-DRA HLX HMCN1 HMG20B HNF1A HNF4A HNRNPC HNRNPH2 HNRNPK HNRNPUL1 HS3ST2 HSD17B4 HSD17B6 HTRA4 HYAL1 IBA57 ICA1 ICAM5 IDI1 IER2 IFNAR2 IFRD1 IFT57 IFT88 IGFL3 IGSF8 IKZF3 IL10 IL11RA IL12RB1 IL12RB2 IL13RA1 IL16 IL18BP IL23R IL9R ILF3 IMMT INPP5D INTS3 INTS9 INVS IQCN IQSEC2 IRAK3 IRF1 IST1 ITGAD ITGAL ITGB6 ITGBL1 ITM2A JAG1 JAK1 JAKMIP1 JARID2 KATNAL1 KCNAB2 KCNJ14 KCNK17 KCNQ1 KCNT2 KCTD10 KCTD16 KCTD17 KCTD9 KDM4B KIAA0408 KIAA0513 KIAA0825 KIAA1217 KIF12 KIF17 KIF19 KIF21B KIF22 KIF6 KIFC3 KIR3DL3 KIRREL1 KLF13 KLF6 KLHL18 KLHL3 KLHL42 KLHL6 KLRB1 KLRK1 KMT2D KRT5 KY L3MBTL3 LACC1 LAIR1 LAMP2 LAMTOR2 LANCL2 LAT2 LCA5 LDLR LDLRAD4 LEPROTL1 LGI4 LILRA2 LILRA4 LILRB1 LILRB3 LIMD1 LIMS2 LMBRD1 LMCD1 LNP1 LOXHD1 LPIN2 LRAT LRP1 LRP11 LRRC27 LRRC32 LRRC58 LRRFIP1 LRRK2 LTBP1 LUC7L LY9 LYNX1 MACROD2 MAGED2 MAN1A1 MAOB MAP1B MAP3K3 MAP3K6 MAP3K7CL MAP3K8 MAP4K5 MAPK8 MAPKAP1 MAPKAPK2 MASP2 MBD1 MBD4 MBNL2 MCF2 MCL1 MCOLN1 MCU MECP2 MED26 MEF2D MEN1 METTL21C MFF MFGE8 MFRP MFSD12 MGAT1 MGP MGRN1 MIA2 MIER3 MINDY4 MLEC MLLT10 MORC4 MPEG1 MPHOSPH8 MPPE1 MPZL1 MRI1 MRO MRPL3 MRPL54 MRPS21 MS4A14 MS4A2 MS4A4A MS4A6A MS4A7 MSANTD3 MSL3 MSRB2 MTF1 MTIF3 MTM1 MUC1 MUCL1 MUCL3 MVB12A MXD4 MYBPC2 MYCT1 MYD88 MYDGF MYH14 MYL12A MYL12B MYL4 MYL6 MYLK3 MYO9B MYOT MYZAP N4BP2L1 N4BP2L2 NAA25 NAA50 NACC2 NAP1L4 NAPB NAPG NAT1 NBL1 NBPF1 NBPF8 NCAPD2 NCKAP1L NCKAP5 NCOR1 NCOR2 NCR1 NCR3 NCS1 NDEL1 NDOR1 NDST1 NDUFA1 NDUFA11 NDUFA7 NDUFA8 NDUFB7 NDUFS1 NDUFS7 NECAB1 NEK11 NELL2 NFAM1 NFASC NFAT5 NFATC1 NFE2 NFIC NFIL3 NFIX NHSL1 NISCH NKTR NLGN3 NLRC4 NLRC5 NLRP1 NOD2 NOL10 NOP14 NOX4 NPAS4 NPEPL1 NPHP3 NPHP4 NPL NPR1 NPR2 NPY4R NR1H3 NR2C2 NR3C1 NR4A1 NR4A2 NRBP2 NRGN NSD1 NTM NUCKS1 NUP214 NXPE3 NYAP2 OAZ1 OCRL ODF2 ODF2L OGN OLFM2 OLFML3 OPN1LW OPRM1 OPTN OR2G2 OR2M2 OR52I1 OR52K2 OR52W1 OSM OSTM1 OXNAD1 P2RX1 P2RY14 PABIR3 PACS1 PADI4 PAM PAN3 PAPPA PARD3 PARP15 PARVA PAX8 PBX3 PCDHAC2 PCDHB10 PCDHGA12 PCDHGA6 PCDHGC4 PCDHGC5 PCF11 PCM1 PCMTD1 PDCL PDE4B PDE4C PDE5A PDE7A PDLIM3 PEA15 PEBP1 PET100 PFDN5 PHF11 PHF2 PHF3 PHF6 PHIP PHLDB1 PICK1 PIEZO2 PIGA PIGB PIK3C2A PIK3R5 PIKFYVE PIN1 PINK1 PIP5K1C PITPNM2 PIWIL2 PKD2L1 PKHD1L1 PLA2G5 PLA2G7 PLAUR PLCB2 PLEKHG5 PLS3 PLXNA1 PLXNB3 PLXNC1 PMFBP1 PMP22 PNISR PNMA5 PNPLA6 PNRC1 POLH POLK POLR3K POMT1 POTEM PP2D1 PPHLN1 PPP1R12B PPP2CB PPP2R5C PPP2R5D PPP3CC PPP4R1 PPP6C PQBP1 PRAG1 PRDM4 PRDM6 PRELID3B PREP PREX1 PRG4 PRKACA PRKCSH PRKN PRRC2B PRRC2C PRRG1 PRRT3 PRRX2 PRXL2B PSMA1 PSMG2 PSMG4 PSRC1 PTCHD4 PTER PTGS1 PTPDC1 PTPN22 PTPRB PTPRC PTPRK PWWP3B PYHIN1 PYROXD1 QKI QTRT2 R3HDM2 R3HDML RAB14 RAB31 RAB32 RAB3GAP2 RAB4B RAB5B RAB9A RABEPK RABGAP1 RABGAP1L RABL3 RAD17 RAI14 RALBP1 RANBP3 RAP2A RAPGEF3 RARG RARS2 RASGRF1 RASSF1 RASSF2 RASSF5 RBBP4 RBM17 RBM3 RBM41 RBM47 RBM5 RBMS3 RBPMS RC3H2 RECQL RFC3 RFTN1 RFX1 RFX7 RGS1 RGS11 RGS16 RGS3 RHOA RHOBTB2 RHOJ RILPL2 RIMS2 RIN3 RIPOR1 RND1 RNF14 RNF145 RNF146 RNF180 RNLS ROS1 RPGR RPL15 RPN1 RPS27L RPS6KA2 RRAGB RS1 RSPH3 RSU1 RTCA RTF2 RUBCNL RUNX3 RUSC1 RUSC2 S1PR1 SACM1L SAMD1 SAMSN1 SANBR SAP30L SARAF SARDH SARNP SASH3 SBNO1 SBNO2 SCAF11 SCAMP4 SCARB1 SCN1B SCN4B SCP2 SCTR SDC3 SDS SDSL SEC13 SEC16A SEC31A SEC61A1 SEC61B SEC61G SEC63 SECISBP2L SELP SEMA3B SEMA4A SEMA6B SENP7 SERINC1 SERPINA1 SERPINE1 SERPINF2 SERPING1 SESN1 SET SETD2 SETDB1 SETDB2 SETMAR SETX SFTPA1 SFTPA2 SFTPB SFTPD SH2D2A SH2D3C SHFL SHISA5 SHPRH SHROOM4 SIGLEC10 SIGLEC7 SIGLEC8 SIN3B SIRPB1 SIRT6 SLA SLA2 SLC11A2 SLC14A1 SLC17A8 SLC18A2 SLC23A2 SLC24A5 SLC25A30 SLC25A42 SLC25A43 SLC26A9 SLC27A3 SLC2A13 SLC30A5 SLC31A1 SLC31A2 SLC34A2 SLC35E2B SLC37A1 SLC39A8 SLC44A1 SLC46A2 SLC4A4 SLC5A8 SLC5A9 SLC6A1 SLC6A12 SLC6A2 SLC71A2 SLC7A7 SLCO2B1 SLFN12L SMAD7 SMARCA4 SMOX SMPDL3B SNAI1 SNRK SNX1 SNX17 SNX27 SNX30 SOCS2 SORBS1 SP1 SP100 SP140 SPATA13 SPATA17 SPATA22 SPATA6 SPATC1 SPATS2 SPDYE6 SPRYD3 SPTAN1 SREK1 SRF SRPK2 SRPX SRSF7 SSBP2 SSTR1 ST6GALNAC5 ST8SIA1 STAC3 STIMATE STK16 STX10 STX17 STX2 STX7 STXBP1 STXBP2 SUDS3 SUPT3H SWAP70 SYBU SYCP3 SYNC SYNCRIP SYNDIG1L SYNPO SYP SYT15 SYT4 SYTL2 TAF1A TAF9 TAGAP TAGLN2 TAGLN3 TAMALIN TAPBP TASL TASOR TATDN2 TBC1D1 TBC1D2B TBC1D8B TBPL1 TBXAS1 TCAIM TCEAL8 TCF3 TCF7 TCIM TCTN2 TDRD6 TDRD7 TEAD2 TECR TEK TEKTIP1 TENM2 TENM4 TENT2 TESPA1 TEX10 TGFBR1 THAP2 THBD THBS1 THEMIS2 THOC2 TICAM1 TIPE3 TJP2 TK2 TKTL1 TLE4 TLR3 TLR4 TLR7 TMBIM4 TMEM140 TMEM150B TMEM164 TMEM176B TMEM198 TMEM230 TMEM237 TMEM31 TMEM39A TMEM72 TMEM80 TMPPE TMPRSS2 TMPRSS3 TMSB4X TMTC2 TNFRSF10B TNFSF14 TNIP3 TNNT2 TNPO2 TNS1 TOR1A TP53 TP53INP1 TPD52L2 TPK1 TPM3 TPM4 TPSAB1 TPSB2 TRABD2A TRAFD1 TRAPPC13 TREM2 TRIM22 TRIM23 TRIM32 TRIP12 TRIR TRMO TRPS1 TSPAN4 TSPOAP1 TSTD2 TTC7B TUBA1A TUBA1B TUBAL3 TUT7 TXK TXNDC15 TYK2 UBAP2L UBE2A UBL5 UBQLN1 UBQLN2 UBR2 UBXN6 UCKL1 UEVLD ULK4 UPF3A UPRT UQCC1 USP14 USP15 USP20 USP4 USP48 USP54 USP9X USPL1 UTY VAMP1 VAMP4 VAMP5 VAPA VAPB VCL VLDLR VPS13A VPS13D VPS29 VPS35L VPS37A VPS50 VSIG4 VWA5A VWF WASHC2C WDR37 WDR41 WDR47 WDR82 WWP2 XIAP XPO4 YAF2 YES1 YIPF2 YJEFN3 YJU2B YPEL2 YY1AP1 ZBTB40 ZBTB43 ZBTB47 ZBTB7A ZC4H2 ZEB1 ZFAND4 ZFAND5 ZFC3H1 ZFYVE16 ZFYVE27 ZKSCAN5 ZMYND11 ZNF106 ZNF133 ZNF135 ZNF136 ZNF143 ZNF148 ZNF169 ZNF185 ZNF189 ZNF20 ZNF200 ZNF219 ZNF25 ZNF274 ZNF275 ZNF331 ZNF333 ZNF33A ZNF382 ZNF415 ZNF419 ZNF426 ZNF43 ZNF430 ZNF433 ZNF439 ZNF44 ZNF443 ZNF449 ZNF451 ZNF486 ZNF491 ZNF493 ZNF506 ZNF512 ZNF557 ZNF561 ZNF563 ZNF564 ZNF573 ZNF585A ZNF605 ZNF609 ZNF611 ZNF627 ZNF665 ZNF682 ZNF683 ZNF713 ZNF782 ZNF791 ZNF80 ZNF844 ZNF880 ZNG1A ZSCAN20 ZSWIM4 ZXDC ZZEF1

Column: 41598_2018_28528_MOESM5_ESM.xlsx-Anti-correlated_Genes_P_0_05-Unnamed_161
Caption: Supplementary Data Set 4
Genes (527): ABCA5 ACACA ACOXL ADAMTS8 ADCY5 ADCY8 ADGRF5 ADK ADRB2 AEBP2 AEN AJUBA AKAP9 AKR1C2 AKR1E2 ALCAM ALG2 ALKBH2 ALS2 ALS2CL AMD1 ANAPC10 ANAPC7 ANK3 ANKLE2 ANKRD12 ANLN AOPEP APBB1 APOBEC3F APPL2 AQP4 ARFIP1 ARHGAP12 ARHGAP21 ARHGAP24 ARHGAP5 ARHGAP8 ARHGEF26 ARID3B ARPP19 ASAH1 ASPH ATG5 ATL3 ATOSA ATP11A B3GALNT1 BACH1 BCAS3 BCL2L14 BCLAF1 BDNF BLTP1 BMPR1A BNIP3L BORCS7 BTBD9 C2CD5 CAB39 CADM1 CALU CAMSAP2 CAND2 CARMIL1 CASC3 CAV2 CCBE1 CCDC110 CCDC149 CCDC32 CCDC91 CCNC CCPG1 CCSER2 CD2AP CD300LG CD36 CD44 CD47 CD55 CDC14B CDC42BPA CDIP1 CDK5RAP2 CEP192 CHD3 CHML CHMP1A CIROZ CLDN12 CLIC5 CNOT7 CNTN1 COBL COCH COL21A1 COL27A1 COPS2 COX20 CPNE2 CRB1 CRLS1 CRPPA CUL5 CWC27 CWF19L2 CXADR CYB561 CYP11A1 CYP2R1 CYP4A11 CYP51A1 DAPK1 DCTN4 DCUN1D2 DDAH1 DDX39B DDX46 DEDD DGKD DHRS13 DHRS3 DHX34 DIAPH2 DIS3 DMRTA1 DNAJC15 DNAL1 DNM2 DPPA3 DRAM1 DSTN DUSP10 DYNLT3 EDRF1 EGFR EIF1AY EIF4G3 ELMO2 EMB EMC2 EPB41L5 EPM2A EPN2 ERMN ESF1 ETFBKMT ETFRF1 ETV1 EVI5 EXPH5 EYA3 FADS1 FAM111A FAM13C FAM3C FBXO17 FBXO32 FERMT2 FMN1 FMR1 FNBP1L FNBP4 FOLR2 FREM2 FRMD3 FRMD4B GABPA GALNT10 GALNT5 GAPVD1 GAR1 GCNT2 GGPS1 GJA5 GLO1 GLUD1 GOLGA4 GPBP1 GPM6B GPR161 GRAMD1C GREB1 GTF2IRD2 GZF1 HBP1 HERC6 HERPUD1 HES6 HLF HMBOX1 HMGCR HMGN5 HMMR HNRNPK HNRNPM HNRNPU HSDL2 HYAL1 ICA1 IDI1 IFT80 IFT81 IL17RC ILDR1 INSIG1 IREB2 ITGB6 ITPRID2 ITPRIP JMJD1C JPH1 KANSL1L KBTBD4 KCTD18 KDM5D KIAA1217 KITLG KLB KLF17 KLF5 KLHL24 KLHL27 KTN1 LACC1 LARP1B LCA5 LCLAT1 LCP2 LDHA LIAS LIMK2 LMBRD1 LMO7 LRAT LRP8 LRRC36 LRRK2 MAGI1 MAGI3 MAP3K4 MAPK8 MAPK9 MARVELD3 MATR3 MBTPS2 MCPH1 MED12 METTL3 MFGE8 MIGA1 MKRN3 MLC1 MORF4L2 MPP7 MRPL11 MRPL42 MTA1 MTMR2 MTNAP1 MTPAP MUC15 MUCL3 MYO5C MYO6 MYO9A NAA60 NANP NAPEPLD NBPF14 NCKAP5 NCMAP NCOA5 NCOR1 NDUFAF3 NEBL NEDD9 NEK4 NEK6 NEMF NEXMIF NKAPD1 NMD3 NOTCH4 NPEPPS NPNT NR1D2 NR3C2 NSD2 NTN4 NUDT15 NUMB ODAD1 ORC4 OSBPL1A OSGIN2 PABPC1 PAIP1 PALM2AKAP2 PALS1 PAPOLA PARN PAX6 PAXBP1 PCGF3 PCLO PCM1 PCNP PDE4B PDE4D PDE8B PDSS2 PENK PER3 PGRMC2 PHF12 PHF3 PHTF2 PI4K2B PIP5K1B PLEKHA1 PLS1 PLS3 PMP22 POLD2 POLI POLR1B PP2D1 PPARA PPIG PPP1R9A PPP2R3A PPP2R5A PPP2R5C PPP2R5E PPP6C PRKAG2 PRKAR1A PRKCZ PRKG2 PRMT2 PRPF18 PRPF40A PRPSAP1 PRR13 PRSS41 PSEN1 PSIP1 PSMA4 PSMF1 PTP4A2 PTPN21 PTPN3 PTPN5 PTPRK RABEPK RABGAP1L RAD17 RAP1A RAPGEF6 RASD2 RASSF5 RB1CC1 RBBP6 RBBP8 RBM41 RCAN2 RDX REEP5 RHOQ RHOT1 RIC8B RIN1 RLIG1 RNASE4 RNF128 RNF138 RNF6 RNPC3 RPS27A RPS4Y1 RREB1 RRP1 RRP15 RS1 RTN4 RXFP4 SC5D SCP2 SEC24B SEC31A SEC62 SEC63 SEL1L SERPINB9 SERPINE2 SFI1 SGK2 SGMS1 SH2D4A SHLD2 SHROOM3 SHROOM4 SIRT1 SLAIN1 SLC11A2 SLC16A4 SLC25A14 SLC25A36 SLC25A46 SLC2A13 SLC39A8 SLC43A3 SLC6A12 SLF2 SMAD5 SMARCA1 SMARCA4 SNX14 SORBS1 SORCS1 SP3 SPAG9 SPIB SPIDR SPRED1 SPRY2 SQSTM1 SREBF1 SREK1 SRR SRSF5 STAC STAM2 STARD4 STX17 SUMF2 SYDE2 SYNJ2BP TAB2 TAB3 TADA1 TADA2B TBC1D15 TCEAL9 TGFBR3 THAP5 THAP6 TIRAP TM6SF1 TMBIM1 TMED7 TMEM168 TMEM185A TMEM91 TMEM97 TMSB4Y TNFRSF19 TOM1L1 TOPORS TRAPPC12 TRIM11 TSLIG3B TSPYL2 TTC14 TTC3 TTC39A TUBD1 TUBGCP3 TUT4 U2SURP UBE2V2 UBL3 UFM1 USO1 USP9Y USPL1 UTP14C UTY VEPH1 VPS29 VTI1B WASL WBP4 WDPCP WDR62 WIF1 WWC1 WWC2 WWTR1 ZBTB1 ZBTB24 ZC3H12C ZC3H14 ZCCHC17 ZDHHC20 ZFAND1 ZFAND4 ZFP1 ZFY ZHX1 ZMYM3 ZMYND8 ZNF106 ZNF117 ZNF184 ZNF226 ZNF254 ZNF274 ZNF317 ZNF326 ZNF415 ZNF581 ZNF589 ZNF600 ZNF608 ZNF611 ZNF664 ZNF692 ZNF721 ZNF778 ZNF800 ZNF808 ZRANB2 ZSCAN31 ZSCAN32

Column: 41598_2018_28528_MOESM5_ESM.xlsx-Anti-correlated_Genes_P_0_05-Unnamed_166
Caption: Supplementary Data Set 4
Genes (770): ABCA12 ABHD16A ABI2 ABI3BP ABLIM2 ABLIM3 ACACA ACACB ACR ACTC1 ACTN2 ADAM20 ADAMTS13 ADAMTS17 ADAMTS2 ADAMTSL3 ADARB2 ADCY6 ADCYAP1R1 ADGRB3 ADGRG1 ADGRG6 ADGRL2 ADH1A AFAP1L1 AFAP1L2 AGAP3 AGER AGRN AHDC1 AHNAK AKAP3 AKAP6 AKTIP AMOT AMOTL2 ANGPT1 ANGPTL1 ANGPTL5 ANKMY1 ANKS1A ANO1 ANTXR1 ANXA4 ANXA8 AOC2 AOC3 APBB1 APOL1 APP ARAP3 ARHGAP29 ARHGAP42 ARHGEF17 ARHGEF25 ARHGEF40 ARSI ARVCF ASIC2 ASPN ATCAY ATF2 ATOH8 ATP1A2 ATP4B ATP6V1B1 AXIN2 BBS5 BBX BCL2L2 BCL6B BDH1 BEGAIN BMPR1A BMX BRD2 BRWD3 BTN2A2 C10orf67 C1QTNF2 C1orf159 C1orf198 C4orf33 C9orf153 CACNA1A CACNA1C CACNA1D CACNA1H CACNG4 CALM1 CALM3 CALML6 CAMK2N1 CAMKK2 CAP2 CAPN2 CAPN9 CASP7 CASP8 CASS4 CATSPERE CAVIN1 CBLB CBX1 CBY1 CCDC158 CCDC17 CCDC8 CCDC81 CCDC89 CCM2L CDC25B CDC42BPG CDH13 CDH4 CDK17 CDKL1 CDO1 CELF6 CEP126 CEP164 CEP57L1 CHST14 CHST5 CIMAP1D CITED4 CLBA1 CLEC14A CLEC4F CLIC4 CMYA5 CNKSR2 CNTN4 COBL COL12A1 COL4A3 COL4A5 COLGALT2 CORO2B CORT CPLANE1 CPNE1 CPSF7 CPT1C CRIP2 CRYAB CSAD CSDC2 CSDE1 CSPG4 CSRP1 CST6 CTBP2 CTDSPL CTIF CTNNBIP1 CTNND1 CTTNBP2 CYB5D2 CYB5R2 CYB5R3 CYP3A5 CYP46A1 CYP4X1 CYS1 CYSLTR2 CYTH3 DAAM2 DAB2IP DACT3 DBN1 DCDC2 DCHS2 DDR1 DDX11 DENND2A DHRS11 DHRS9 DISP3 DKK3 DLEC1 DLGAP4 DMAC2L DMD DMPK DNAAF5 DNAAF9 DNASE1L1 DOCK4 DOCK6 DOK6 DOK7 DPP6 DPYSL3 DRC11 DRD1 DSCAML1 DSP DST DYNC1I2 DYNC2I1 DYRK1B EBF4 ECM2 ECRG4 EDIL3 EDNRB EFCC1 EFEMP1 EFNB1 EFNB3 EHBP1 EIF4G1 EIF4G3 ELAVL4 EML1 ENTREP2 EPB41L2 EPB41L4A EPB41L5 EPN2 EVI5 EXOG EXPH5 EXT1 EXTL2 EYA4 FAM124B FAM219A FAT3 FBN3 FBXL2 FBXL7 FBXO24 FDXR FES FEZ1 FGF17 FGFR1 FGFR4 FHL1 FHOD1 FHOD3 FIBIN FKBP9 FMR1 FN1 FOXJ3 FOXO3 FRAS1 FRY FST FYB2 FZD1 FZD4 GABARAPL1 GABRE GALNT17 GALNT18 GARNL3 GAS2L1 GDF10 GDF9 GDPD3 GDPD5 GGT6 GIT1 GJB3 GMEB1 GNAZ GOLGB1 GOLIM4 GPC3 GPIHBP1 GPN1 GPR153 GPR155 GPR161 GPR17 GPSM1 GRAMD1C GRAMD2B GRIA1 GRIN2A GRK5 GSN GTF2A1L GTF2I GTF2IRD2B GUCA2B GUCY1B1 GYPE HAPLN1 HBS1L HCFC1R1 HEPH HEY1 HLA-A HMGN5 HNF4A HOGA1 HSD11B1L HSD11B2 HSP90AA1 HSPB7 HTATSF1 HYAL1 HYAL2 IFT122 IFT38 IFT54 IGFBP2 IGFBP3 IL11RA IL17D IL17RE IL22RA1 IL5RA ILK INCA1 INKA2 INMT INPP5E INTS11 IP6K3 IRS1 ITGA10 ITGA2 ITGB1BP1 ITGB1BP2 ITGB4 ITGB8 ITGBL1 JAG2 JPH2 KALRN KANK2 KANK4 KATNAL1 KAZN KCNB1 KCNH2 KCNIP3 KCNJ16 KCNK17 KCNK3 KCNMB2 KCNMB4 KCNN3 KCNQ4 KCNS3 KCTD15 KCTD3 KIAA1549 KIAA1614 KIF26A KIT KLB KLC4 KLF17 KLF7 KLK10 KLK11 L1TD1 LAMA4 LAMA5 LAMB1 LAMP5 LARP1B LAYN LCAT LDHD LENEP LIMCH1 LIMS2 LMBR1 LNP1 LNX1 LOXHD1 LOXL4 LPAR3 LPIN3 LRP1B LRP4 LRRC1 LRRC37A2 LRTOMT LTBP4 LUZP2 LZTR1 LZTS2 MAD2L1BP MAG MAGED2 MAMDC2 MAN2A2 MAOB MAP3K20 MAP3K3 MAP4 MAP4K5 MAPK12 MAPK3 MCTP2 MDGA1 MEGF6 MELK MFAP4 MFSD11 MINDY4 MMP10 MOCS1 MPDZ MPPED1 MROH7 MRPL21 MRPL55 MSI1 MSRB3 MTA1 MTFR1L MTMR11 MTMR2 MTUS2 MX1 MXI1 MYD88 MYH10 MYL9 MYLK3 MYORG MYOZ1 MYOZ3 MYZAP NAGS NAP1L1 NAXD NCKIPSD NCR1 NCS1 NDRG2 NDST1 NEBL NEGR1 NEK11 NEMP1 NEXN NFASC NID2 NIPBL NKD1 NLRP14 NMBR NMRK2 NOTCH4 NPC1L1 NPHP3 NPNT NPTN NRBP2 NT5DC2 NT5DC3 NTF3 NTN1 NTNG1 NXNL2 NXPH3 NYNRIN OCA2 OFD1 OGG1 OLFML2A OR1E1 OR4F16 OR56B4 OSBPL5 OXGR1 P4HA2 PAK6 PALD1 PALLD PALS1 PAPSS1 PAQR5 PARD3 PARVA PBX1 PCCA PCDHB10 PCDHB11 PCDHB12 PCDHB15 PCDHB4 PCDHB7 PCDHGA2 PCDHGA9 PCSK6 PDE8B PDGFRA PDZRN4 PEAR1 PEG3 PGAP4 PGBD1 PHACTR2 PHETA1 PHKA1 PHLDB1 PIEZO1 PIK3R1 PIWIL2 PKD1 PKD2 PKDCC PKIG PKNOX2 PKP1 PKP4 PLB1 PLCB1 PLCB4 PLCE1 PLEKHA1 PLEKHG4 PLEKHH2 PLXNB1 PML PPP1CA PRICKLE2 PRIMPOL PRKAR1B PRKG1 PRMT3 PROSER3 PRR16 PRR19 PRSS23 PRSS35 PRTFDC1 PSAPL1 PSRC1 PTH1R PTN PTPN20 PTPRD PTPRZ1 PUF60 PZP RAB23 RAB44 RANGAP1 RAPGEFL1 RAPH1 RARB RASAL2 RASL11B RASL12 RBM10 RBM12 RBMXL2 RC3H1 RCBTB2 RCOR2 RDH5 RDX RERE REV1 RGS12 RHBDF1 RHBDL3 RILPL1 RIMS1 RMI1 RND2 RNF112 RNF14 RNF186 ROBO2 RPL14 RPS6KL1 RSPO4 RTKN RTL8A RUFY2 RUSC1 RWDD3 RYR1 RYR2 S100A13 SACK1B SARM1 SAXO4 SBSPON SCARA3 SCD5 SCN2B SCN4B SEMA3B SEMA3F SERINC2 SERPINB6 SESN1 SF3B4 SGCB SGCD SGCG SH3D19 SIPA1L2 SLC24A1 SLC24A3 SLC25A13 SLC25A21 SLC26A11 SLC26A5 SLC45A1 SLC4A11 SLC4A8 SLC51A SLC5A1 SLC6A13 SLC6A9 SLITRK2 SLITRK6 SMARCC2 SMARCD3 SMPD3 SMPD4 SMTN SNRNP70 SNX14 SNX7 SORBS3 SOSTDC1 SOX13 SPARCL1 SPATA13 SPATA33 SPATS2L SPEG SPIN2B SRRM1 SSPN ST6GAL2 ST6GALNAC5 ST6GALNAC6 ST7L STARD13 STARD9 STOML1 STON2 STX2 SULT1C4 SULT1E1 SUPT7L SVOPL SYCP2L SYDE1 SYNC SYNGAP1 SYNM SYT12 SYT4 TACC1 TAOK2 TAS1R1 TAX1BP3 TBC1D32 TBX2 TBX4 TBX5 TCF21 TCF7L2 TEAD1 TEAD2 TET2 TEX44 TFAP2A TGFB2 THAP9 THPO TIAM2 TIMP2 TLCD5 TLE2 TLE5 TMEM128 TMEM178A TMEM200A TMEM233 TMEM43 TMEM9 TMEM98 TMIE TNFSF13 TNN TNPO2 TNS4 TOM1L2 TPM1 TPM2 TPSG1 TRIM13 TRIM29 TRIM3 TRIML2 TRIP10 TRMT9B TRNP1 TRO TRPC6 TSHB TSPAN15 TSPAN2 TSPAN6 TUB TUBA1A TUBG2 TUSC3 UACA UBXN11 UNC119B UNC80 UPF3B UPK2 USHBP1 USP43 VEGFA VGLL1 VGLL3 VLDLR VRK2 VSIR VSTM5 WARS2 WBP1L WIZ WNT2 XIRP2 ZBTB47 ZBTB7C ZBTB8A ZDHHC13 ZFHX3 ZFY ZNF112 ZNF135 ZNF185 ZNF329 ZNF334 ZNF37A ZNF415 ZNF438 ZNF445 ZNF446 ZNF506 ZNF521 ZNF528 ZNF536 ZNF587 ZNF599 ZNF621 ZNF648 ZNF655 ZNF676 ZNF697 ZNF83 ZNF839 ZNF853 ZNF875 ZSCAN1

Column: 41598_2018_28528_MOESM5_ESM.xlsx-Anti-correlated_Genes_P_0_05-Unnamed_171
Caption: Supplementary Data Set 4
Genes (79): ADAMTS1 AKAP12 B3GALT6 BCL2L11 CCDC141 CELF2 CEP19 CEP63 CPEB3 CREB3L2 CRTAC1 DCAF10 DNAI4 EPM2A EXD2 FAM124B FBLIM1 FBXO10 FBXO7 FGD5 FGFR2 FOXP1 FRMD4B FYRD1 H6PD HNRNPR ID4 JHY KAT5 KDELR1 KLF13 KLHL24 LAMP3 LPCAT2 LPCAT3 MCPH1 MTR NCAM2 NHLH2 NHLRC3 NOSTRIN NR2E3 NR4A2 NUP50 NXPE3 OR1L8 PALMD PBX1 PDLIM1 PHTF1 PKNOX2 PLCE1 PLPP1 POFUT3 PTK2B RAC1 RBM24 RGS19 RNF144B SEC31A SFMBT1 SMIM8 SOX6 SP1 SRRD SYNC SYTL1 TCEAL9 TMEM116 TMEM164 TNKS TNRC6B TRAK2 TTI2 ULK3 XIAP YBEY ZDHHC3 ZNF10

Column: 41598_2018_28528_MOESM5_ESM.xlsx-Anti-correlated_Genes_P_0_05-Unnamed_176
Caption: Supplementary Data Set 4
Genes (90): AKAP13 AMD1 ARMC10 ARPC3 ATG5 ATP1A1 ATP6V1G1 BBS5 BORCS7 CD81 CDC50A CDK19 CDYL CFI CHFR CLK1 CMPK1 COLQ COPS9 COX7A2 CSRP2 CTSE CUL3 DIXDC1 DOK3 EFCAB14 ERP44 FAABTP FAM177A1 GINM1 GLYR1 GTF3C6 IFNGR1 IRAK3 KIAA0513 KLHL3 LAMP2 LIMA1 MAP4K4 MFSD2B MPP7 MRPS21 MTMR9 MTRF1L MYBL1 NUS1 OSTM1 PCGF3 PCMT1 PCMTD1 PGM3 PIK3CD PLEKHG2 POTEE POU6F1 PPP3CC RAB21 RAB9A RASL12 RHBDF1 RILPL2 RWDD1 SEC61B SENP6 SESN1 SLC22A15 SNX3 SOS1 ST6GALNAC6 SURF4 TASOR TFG TMEM181 TMEM242 TMEM263 TMSB4X TRAF5 TRIM33 TSPYL1 TTYH2 UBE2F UBE2N VPS35L XIAP YIPF6 YME1L1 ZNF10 ZNF451 ZNF75A ZUP1

Column: 41598_2018_28528_MOESM5_ESM.xlsx-Anti-Corr_AND_Pred_Targets-Unnamed_1
Caption: Supplementary Data Set 4
Genes (88): ABCA1 ACSL3 AFF4 AGFG1 ANKHD1 ANKRD17 ANKRD28 ARHGAP31 ARRB1 ATG14 ATP11B BMPR2 CACNA1C CARNMT1 CCDC141 CD47 CDC37L1 CDKL2 CEMIP2 CMPK2 COL4A3 CPT1A DUSP3 EPB41L5 ERAP1 ERICH1 FAM222A FCHO2 FOXO1 FOXO3 FYRD1 GANC GOLIM4 GPD1L GRIK4 HMBOX1 HOOK3 IFNLR1 INVS ITPRIP JPH1 KAT6A KCNMB4 KCTD3 KIF5B KLF9 LIFR MAP3K20 MED13 MED13L MID2 NEDD9 OCLN PLA2G4D PLEKHM3 PPM1D PPP1R9A PTP4A1 PTPRE QKI RAB11FIP1 RAB11FIP2 RAB21 RANBP2 RXFP1 RYBP SAR1A SBNO1 SCARB2 SEC23IP SESTD1 SLAIN2 SNX27 SNX30 SP100 SPRING1 SSH2 TBC1D4 TMEM132B TMEM161B TRAPPC10 UBE3A UBR1 VSIG10 WWC3 ZBTB38 ZDHHC3 ZNF24

Column: 41598_2018_28528_MOESM5_ESM.xlsx-Anti-Corr_AND_Pred_Targets-Unnamed_6
Caption: Supplementary Data Set 4
Genes (60): AKAP19 APAF1 ARAP2 BNC2 CCDC85A CDC50B CDH13 CEACAM6 DNAJB2 EPB41L3 EPB41L5 FAM177A1 GABARAPL1 GPD1L HACD4 HIBCH HINT3 IL5RA JPH1 KPNA6 LURAP1L MAPK4 MET MTURN MUC15 MYL12B OTUD1 PABIR2 PARD6B PARP3 PCYOX1 PLCL1 PMM1 PTK2 QKI RAB28 RIMKLA RNMT RTKN2 SCAI SEMA3E SESTD1 SP1 SPOPL SPRING1 SPRYD7 TACSTD2 TES TMOD3 TRMT9B TRPM6 TSPAN12 UBE3A UBL3 VSIG10 ZBTB38 ZBTB4 ZNF417 ZNF532 ZNF827

Column: 41598_2018_28528_MOESM5_ESM.xlsx-Anti-Corr_AND_Pred_Targets-Unnamed_21
Caption: Supplementary Data Set 4
Genes (33): ARHGAP24 ARHGAP28 ATP11A BMAL1 C7orf25 CBFB CCSER1 CPSF7 DOT1L ELL2 FNTB HMBOX1 HMGCS1 HUNK IL33R ITGA10 LONRF1 LPXN LSM14A LSS MED26 NET1 PEAK1 PHF20 PPM1K PTPN1 RYBP SAR1A SERPINB8 SIDT2 SLC25A42 XRRA1 ZXDC

Column: 41598_2018_28528_MOESM5_ESM.xlsx-Anti-Corr_AND_Pred_Targets-Unnamed_26
Caption: Supplementary Data Set 4
Genes (38): AEBP2 ANXA4 AXDND1 BEND2 CADM2 CCSER2 CTXN2 EDNRB EEF1A1 EMP2 FHL1 GBP3 GPM6B GRAMD2A KIAA1217 MYL12A NR2C1 NRXN1 NXF3 OCEL1 OTUD1 PAPSS1 POMT1 PPP2CB QKI RBM44 SCAI SH3RF1 SIDT2 SPATS2L SPOPL STEEP1 TBX3 TES TRPM6 TTC33 WWC2 ZC2HC1A

Column: 41598_2018_28528_MOESM5_ESM.xlsx-Anti-Corr_AND_Pred_Targets-Unnamed_31
Caption: Supplementary Data Set 4
Genes (6): ADGRG6 GBP3 IRF2BP2 PAG1 RPL22 SRSF2

Column: 41598_2018_28528_MOESM5_ESM.xlsx-Anti-Corr_AND_Pred_Targets-Unnamed_36
Caption: Supplementary Data Set 4
Genes (5): ECHDC1 LAMP2 MAT2A OTUD4 SKP1

Column: 41598_2018_28528_MOESM5_ESM.xlsx-Anti-Corr_AND_Pred_Targets-Unnamed_41
Caption: Supplementary Data Set 4
Genes (29): ADAM28 ALDH3A2 APPL1 CDC50A CDH5 CPT1A ENPP1 FNTB HSDL2 IPCEF1 ITSN2 KCNC4 MAN2A2 MID2 MMD NECAB1 PCDH1 POFUT2 PPFIA1 PXDC1 SH3BP5 SMCO3 SPIN3 SYNJ2BP ULBP1 VSIG10 WWC2 ZBTB38 ZKSCAN3

Column: 41598_2018_28528_MOESM5_ESM.xlsx-Anti-Corr_AND_Pred_Targets-Unnamed_46
Caption: Supplementary Data Set 4
Genes (12): ABCG2 ATF1 DNAJC21 GOLPH3 KIR3DL1 PRRG4 SCD5 SH3BGRL2 SPOPL TRDMT1 WWC2 ZBTB38

Column: 41598_2018_28528_MOESM5_ESM.xlsx-Anti-Corr_AND_Pred_Targets-Unnamed_51
Caption: Supplementary Data Set 4
Genes (15): DBT DYRK1A EAF1 LARS1 MOB1A NFIA NUP214 PAG1 PARP14 PDS5A PIAS1 PRPF40A RAPGEF6 TOPORS VPS13B

Column: 41598_2018_28528_MOESM5_ESM.xlsx-Anti-Corr_AND_Pred_Targets-Unnamed_56
Caption: Supplementary Data Set 4
Genes (6): AUH CDC42SE2 KCMF1 PTCD3 REEP5 TGOLN2

Column: 41598_2018_28528_MOESM5_ESM.xlsx-Anti-Corr_AND_Pred_Targets-Unnamed_61
Caption: Supplementary Data Set 4
Genes (18): ADAM28 AFF1 CAMSAP2 CLCN6 DEPP1 JCAD KLC4 KLHL5 MAP2 NMUR1 PADI2 PRKCE RAB2A RAB35 SSR3 TMEM135 TNS1 WFS1

Column: 41598_2018_28528_MOESM5_ESM.xlsx-Anti-Corr_AND_Pred_Targets-Unnamed_66
Caption: Supplementary Data Set 4
Genes (19): AFF1 EFR3B GAB3 GPR20 KCNAB1 MYRF NOD1 PLEKHM3 PURA RBMS2 RNF39 SEMA6A SP100 STEEP1 TCP11L2 TNS1 TRIM58 ZNF148 ZNF514

Column: 41598_2018_28528_MOESM5_ESM.xlsx-Anti-Corr_AND_Pred_Targets-Unnamed_71
Caption: Supplementary Data Set 4
Genes (9): AFF1 BRAF HAVCR2 MYSM1 NSD1 PDS5A PKN2 RAPGEF2 USP13

Column: 41598_2018_28528_MOESM5_ESM.xlsx-Anti-Corr_AND_Pred_Targets-Unnamed_76
Caption: Supplementary Data Set 4
Genes (5): ELL2 GNPDA1 PPM1B SUCLG1 TMEM127

Column: 41598_2018_28528_MOESM5_ESM.xlsx-Anti-Corr_AND_Pred_Targets-Unnamed_96
Caption: Supplementary Data Set 4
Genes (47): ABL2 AK4 ARNT ATF6 ATXN7L2 C1orf226 CDC42BPA CEP85 CLSPN COP1 DEDD DNAJC16 ENAH EPHB2 FAM20B GON4L HDGF HNRNPR ILDR2 IPO9 IQGAP3 IVNS1ABP KCNJ9 KDM5B KIAA2013 KIF1B MATN1 METTL13 MEX3A NHLH1 NOS1AP POU2F1 PPIH PRDM2 SDHC SNAP47 SNIP1 SPEN SZT2 THRAP3 TMEM201 TPM3 UBE2Q1 UBE4B UCK2 UHMK1 ZNF691

Column: 41598_2018_28528_MOESM5_ESM.xlsx-Anti-Corr_AND_Pred_Targets-Unnamed_101
Caption: Supplementary Data Set 4
Genes (9): BCAP29 CUEDC1 ELFN2 FAM193A FOXJ2 GPR83 SBF2 SLC38A12 UTP14C

Column: 41598_2018_28528_MOESM5_ESM.xlsx-Anti-Corr_AND_Pred_Targets-Unnamed_106
Caption: Supplementary Data Set 4
Genes (184): ABCB9 ACAP3 ADAMTS2 ADAMTSL1 ADCY1 AFAP1L2 AGFG2 AKAP10 ALG12 AMTN AP5Z1 AQP11 ATP8B2 ATPAF2 BACE2 BCL2L11 BICC1 BIVM BMF BMP1 BTG2 C19orf47 C1QTNF3 C1QTNF6 CBLN3 CDK15 CEND1 CERK CES3 CHMP1B CHRD CHST13 CHST15 CHST7 CNN2 CNP CNTN2 COL1A1 COL5A1 COL5A3 COL6A1 COPS7B CPXM2 DBNDD1 DENND1A DERL3 DGKQ DIDO1 DOK3 DPYSL4 DVL2 ECEL1 EFNA4 EGR3 ENGASE ENTPD5 ESPNL FAIM2 FAM110B FAM120C FAM171A1 FBXW8 FCHO1 FCRL5 FHL3 FKBP11 FLRT2 FNBP1 FSCN1 GAREM2 GATA4 GIGYF1 GMPPA GNAO1 GNPDA1 GREB1 HLF HOXB5 HTRA3 IL10RA IL16 IL17RD IRF2BPL KCNE3 KCNK6 KDM4D KDM6A KIAA0930 KLHL3 LIMS3 LINGO1 LRRC15 LRRC20 MAEA MIIP MMP14 MMP2 MOCS1 MOV10L1 MXRA8 MYCL MZB1 NAGPA NFATC1 NFATC4 NFRKB NLGN2 NMNAT1 NUAK1 ORAI3 OTUB1 PCMTD2 PDLIM7 PDXP PGPEP1 PLEKHB1 PLPP7 PLPPR1 PLXDC1 PPP1CC PRELID2 PRMT5 PRR12 PXMP4 QKI RAB3C RAD54B RAP2B RBFA REEP4 REM1 RNF125 RNF166 ROR2 RTN4RL2 SCN1B SEC16B SESN3 SFXN5 SHISA4 SLC27A1 SLC29A3 SLC35E2B SLC35F2 SLC45A3 SLC9A5 SNPH SORBS3 SOX12 STMN3 STRA6 STX1A SUFU SV2B TAFA5 TCF3 THBS2 THY1 TLK1 TMEM266 TMEM69 TMEM86A TPCN2 TPST1 TRAM1L1 TRAM2 TSHZ2 TSPAN5 TTC31 TUBB3 UBE2J1 ULK1 VASH1 VOPP1 XKR8 YIF1B ZCCHC24 ZDHHC8 ZNF362 ZNF467 ZNF469 ZNF519 ZNF618 ZNF862

Column: 41598_2018_28528_MOESM5_ESM.xlsx-Anti-Corr_AND_Pred_Targets-Unnamed_116
Caption: Supplementary Data Set 4
Genes (19): BCL2L11 EPN3 ESS2 FAAP100 GIT1 GORASP2 GTF2E1 HNRNPAB KPNA1 MGME1 MRPL12 STRN TLK1 TXNL4B UBE2O USP37 ZNF148 ZNF496 ZNF629

Column: 41598_2018_28528_MOESM5_ESM.xlsx-Anti-Corr_AND_Pred_Targets-Unnamed_121
Caption: Supplementary Data Set 4
Genes (16): ARAP2 CDH1 CWF19L2 GP5 HSDL2 KPNA6 LRRC19 PARD6B RIMKLA SCD5 SLC6A16 SVIP TMEM245 TRDMT1 WWC2 ZBTB38

Column: 41598_2018_28528_MOESM5_ESM.xlsx-Anti-Corr_AND_Pred_Targets-Unnamed_131
Caption: Supplementary Data Set 4
Genes (36): ACTR8 ANKRD23 ANKRD52 ARHGEF39 ATP5IF1 CNTN2 DAAM2 DCANP1 DLC1 EFR3B KSR2 LIN7C LPGAT1 MVB12B MYSM1 NEBL RNF168 RNF207 SAP30L SESN3 SLC25A46 SLC5A6 SP100 ST8SIA1 STEEP1 TDRD1 TNFRSF14 TRIM66 UBE2Q1 UNC119B VHL ZBTB39 ZNF514 ZNF704 ZNF736 ZNF740

Column: 41598_2018_28528_MOESM5_ESM.xlsx-Anti-Corr_AND_Pred_Targets-Unnamed_141
Caption: Supplementary Data Set 4
Genes (57): ACVR2A ANKRD12 BCAP29 CCDC141 CD2AP CD47 CDC42BPA CEACAM6 CLOCK CRK ENPP4 FER FMN1 GTF3C4 HBP1 HNRNPU IREB2 JPH1 KIF3B KIF5B KMT2C MAP9 MIA3 MOB1B NCKAP1 NCOA5 NEDD1 NFIA NHLRC2 NUCKS1 NUFIP2 PALS1 PCGF3 PIK3R3 RAB11FIP2 RAB28 RAPGEF6 RBM7 RIMKLA RNF13 RRP15 RUFY2 SH3BGRL2 SHROOM3 SHTN1 SLC2A13 SMAD2 SPIN1 SPRED1 SPTBN1 STX17 TANC2 UBL3 USF3 WNK1 XIAP ZSCAN30

Column: 41598_2018_28528_MOESM5_ESM.xlsx-Anti-Corr_AND_Pred_Targets-Unnamed_146
Caption: Supplementary Data Set 4
Genes (28): AKAP6 CRISPLD1 CYP2U1 DPP6 EML1 HEY1 JAG2 L3MBTL2 MAP4 MCC MMS22L MYLK3 OXGR1 PAFAH1B1 RAPGEFL1 RBM24 RUFY2 SEPHS1 SPPL3 SYT4 TBX19 TENM1 TNN TRNP1 UNC119B USH2A ZNF501 ZNF587

Column: 41598_2018_28528_MOESM5_ESM.xlsx-Anti-Corr_AND_Pred_Targets-Unnamed_151
Caption: Supplementary Data Set 4
Genes (5): CACUL1 GLG1 GLP2R KLF12 QKI

Column: 41598_2018_28528_MOESM5_ESM.xlsx-Anti-Corr_AND_Pred_Targets-Unnamed_156
Caption: Supplementary Data Set 4
Genes (59): AFF4 AGFG1 ANGPT2 ANKRD12 ANKRD17 ANKRD28 ARHGAP31 ARHGEF9 BCAP29 CCNJL CD47 CD59 CDC42BPA CEP41 CGGBP1 CHMP1B COL4A3 COMMD2 EML1 EPB41L5 ESR1 GANC GNAI1 GPR65 GUCY1A2 HACD4 IBA57 KATNAL1 LANCL2 LEPROTL1 LRAT MPEG1 MTF1 MYLK3 N4BP2L1 NAPG NUCKS1 PAPPA PARVA PHIP PPP6C PTPRB QKI RAB3GAP2 RABGAP1L SBNO1 SLC2A13 SLC71A2 SNRK SNX27 SNX30 STX17 STX7 SYT4 TENM4 TMEM237 XIAP ZKSCAN5 ZNF493

Column: 41598_2018_28528_MOESM5_ESM.xlsx-Anti-Corr_AND_Pred_Targets-Unnamed_161
Caption: Supplementary Data Set 4
Genes (19): ATL3 ATP11A CD300LG CUL5 CYP4A11 DNAL1 FREM2 GALNT10 GPM6B KLHL24 LRAT NOTCH4 NSD2 NUDT15 RRP15 TAB3 TADA1 WWC2 ZC3H12C

Column: 41598_2018_28528_MOESM5_ESM.xlsx-Anti-Corr_AND_Pred_Targets-Unnamed_166
Caption: Supplementary Data Set 4
Genes (29): ADAMTS17 ADGRG6 AFAP1L1 AMOT ANXA4 CBX1 CSPG4 FZD4 GPR155 GRIN2A ITGA10 KANK2 LRP1B MOCS1 MYORG NKD1 NOTCH4 NTN1 NXPH3 PAPSS1 PARVA PBX1 PLCB1 PRICKLE2 RAPH1 SLC24A3 TMEM233 ZBTB8A ZNF587
